Paper: PMC6150463
Gene lists read by software from the paper's tables and supplementary files (Rummagene). Names were converted to human gene symbols, whatever the organism studied; row order is not kept.

Column: pmed.1002654.s006.xlsx-S1_Table-Unnamed_1
Caption: (**S1 Table**)  List of SNPs.(XLSX)  Click here for additional data file
Genes (83): ABO ACSL1 ADAMTS9 ADCY5 ANK1 ANKRD55 AP3S2 ARAP1 ARL15 BCL11A C17orf58 C2CD4A CCND2 CDKAL1 CDKN2A CILP2 CMIP CTRB2 DGKB DUSP8 FAF1 FTO GCKR GIP GIPR GLIS3 GLP2R GRB14 HHEX HLA-DQA1 HMG20A HMGA2 HNF1A HNF1B HNF4A HSD17B12 IGF2BP2 INS-IGF2 IRS1 JAZF1 KCNJ11 KCNQ1 KIF9 KLF14 KLHL42 LAMA1 LPL LPP LYPLAL1 MACF1 MAP3K11 MC4R MNX1 MPHOSPH9 MTMR3 MTNR1B NEUROG3 NOTCH2 NRXN3 PLEKHA1 PNPLA3 POU5F1 PPARG PRC1 PROX1 RBMS1 RREB1 SLC30A8 SLC35D3 SPRY2 TCF7L2 THADA TLE1 TLE4 TMEM154 TP53INP1 UBE2E2 WFS1 ZBED3 ZFAND6 ZHX3 ZMIZ1 ZZEF1

Column: pmed.1002654.s008.xlsx-S3_Table-S3_Table_Clustering_results_for_T2D_Loci
Caption: (Table 1, **S3 Table**)  Clustering results for T2D loci.T2D, type 2 diabetes.(XLSX)  Click here for additional data file
Genes (80): ABO ACSL1 ADAMTS9 ADCY5 ANK1 ANKRD55 AP3S2 ARAP1 ARL15 BCL11A C17orf58 C2CD4A CCND2 CDKAL1 CILP2 CMIP CTRB2 DGKB DUSP8 FAF1 FTO GCKR GIP GIPR GLIS3 GLP2R GRB14 HHEX HMG20A HMGA2 HNF1A HNF1B HNF4A HSD17B12 IGF2BP2 IRS1 JAZF1 KCNJ11 KCNQ1 KIF9 KLF14 KLHL42 LAMA1 LPL LPP LYPLAL1 MACF1 MAP3K11 MC4R MNX1 MPHOSPH9 MTMR3 MTNR1B NEUROG3 NOTCH2 NRXN3 PLEKHA1 PNPLA3 POU5F1 PPARG PRC1 PROX1 RBMS1 RREB1 SLC30A8 SLC35D3 SPRY2 TCF7L2 THADA TLE1 TLE4 TMEM154 TP53INP1 UBE2E2 WFS1 ZBED3 ZFAND6 ZHX3 ZMIZ1 ZZEF1
